Paper: PMC8003442
Source: Rummagene, which extracts columns of genes from supplementary tables. Genes are given as human symbols even where the study used another organism, and not in the table's order.

Column: cancers-13-01401.nxml--Gene_Name
Caption: gene accession numbers from the universal probe library (UPL, Roche Applied Science) are listed (**Table 2**)  List of human primers for qPCRBADBAXCaspase-3GAPDHIFN-gTNF-aIL-2
Genes (5): IL2 BAX BAD TNF GAPDH
